Gene lists read by software from the paper's tables and supplementary files (Rummagene). Names were converted to human gene symbols, whatever the organism studied; row order is not kept.

Genes (134): GABARAPL2, CTSK, CTSO, ATP6V0A1, SLC11A2, SLC36A1, SMPD1, PSAP, LAMP1, GBA1, ATG2B, VPS33A, ATG3, CTSE, ATG14, TMEM63A, ATP6V0A2, ATP6V1D, LAMP2, PIK3C3, NPC1, MAP1LC3B2, CTSB, SLC29A3, CTSG, GAA, CTSC, BECN1, SGSH, GABARAP, ATG16L2, LIPA, LAMTOR1, ATG4A, CTSV, GLB1L, ANPEP, HEXB, CTSA, NAGA, ARL8B, ATP6V1B1, ATP6V1C2, ATP6V1G1, LAPTM4B, ATG10, ATP6V0C, CLCN6, ATP6V0A4, ATP6V1A, SCARB2, ATP6V1G2, IDS, CREG1, ATP6V0E2, ULK1, ATG7, SLC44A2, ATP6V0D1, GM2A, HEXA, ATP6V1E2, CD63, NEU1, DPP4, ULK2, SLC2A8, CTSW, ASAH1, CLN3, SNCA, VPS18, DNASE2, NPC2, ATP6V0D2, ATP6V1C1, ATP6V1G3, CTNS, ATG12, DPP7, HPS4, LAMTOR2, CTSS, ATP6V1B2, HPS1, ATG5, ATP6V1H, CTSZ, SLC12A4, ATG4B, TPP1, ATG9B, ATG2A, ATG4C, VPS8, FUCA1, ATG4D, ATG13, PIP4P2, SLC26A11, GABARAPL1, ARSB, CLCN7, CLCN5, CTSL, ATG16L1, PPT1, VAMP1, TMEM175, SQSTM1, CTSF, WIPI1, GNS, ATP6V0B, NAGLU, ATP13A2, ARSA, PIK3CG, ATP6V1F, CTSD, MAP1LC3A, ATP6V1E1, AGA, ATP6V0E1, GALC, ATG9A, MAP1LC3B, UVRAG, HGSNAT, MANBA, MCOLN1, CTSH, SLC17A5, VPS11
Column: 41368_2023_229_MOESM3_ESM.xlsx-Table_S2-Supplementary_table_2_Genes_n_135_involved_in_autophagy-lysosome_biological_processes
Caption: Stomatology of Wuhan University (more details of the pathological characteristics are shown in Table **S1**)  Supplementary Tables

Genes (89): NUMB, AXIN1, NBR1, ATG4A, CD47, GNAI1, CSNK1E, ATG14, CTLA4, TFEB, TGFBR1, CSF1, NOTCH1, WNT1, ATG5, CSF1R, IL10, TIGIT, ULK2, RBPJ, PTCH1, TGFB1, WIPI2, ATG10, ATG7, ATG12, HEY1, NCOR2, CD96, HDAC2, WNT6, CD274, LAG3, PIK3R4, CTNNB1, PRKN, AMBRA1, ATG16L1, ADO, PPARD, BECN1, MAP1LC3C, AXIN2, UVRAG, CCND2, PIK3C3, MAP1LC3B, HEY2, JAG2, LAMP2, PSEN2, ATG3, NCSTN, HAVCR2, DKK1, KAT2A, HSPA8, DKK4, CD276, PRKAB2, LEF1, PRKAA1, FRAT1, SIDT2, WIPI1, NKD1, ADAM17, ULK1, DLL1, TCF7, WNT5B, HDAC5, RB1CC1, NOTCH4, CUL1, MAML1, FZD8, HDAC11, LAMP1, VTCN1, ZBTB24, TP53, ATG4C, MYC, DVL2, FZD1, SKP2, PINK1, ATG13
Column: 41368_2023_229_MOESM3_ESM.xlsx-Table_S6-Supplementary_table_6_Spearman_s_correlation_coefficients_r_of_LIMP-2_with_autophagy-related_genes_Wnt_pathway-related_genes_and_immune_checkpoints
Caption: Stomatology of Wuhan University (more details of the pathological characteristics are shown in Table **S1**)  Supplementary Tables

Genes (956): TIMP3, ST6GALNAC6, EXOG, ELMO2, SERPINF1, RELL1, CRYZL1, NIPSNAP2, SLFN11, ZRSR2, SLCO2B1, ETS1, FPR3, SERINC3, CCNG2, RALGAPB, ROCK1, FZD2, STARD3NL, SLC66A1, C11orf58, TRIM23, IQGAP2, GGT5, TRAM1, TSPAN9, SLC2A10, FUT4, COL10A1, TRIO, KPNA5, SLC2A5, UBTD2, PRDX3, MMP13, RTL6, SPCS1, PPM1K, AKIP1, FNIP2, PRKACB, ACSS3, CNN2, PRICKLE1, RHOBTB3, DOCK11, ARL14EP, TMEM176B, HAVCR2, TBC1D19, ADH5, TCEAL4, OAZ2, ZNF275, CLCN4, TMEM263, ARHGAP18, GINM1, YPEL5, PHTF1, PTTG1IP, ARMCX3, DIXDC1, WIPF1, CALHM5, TRAF5, TWSG1, SDC3, IFITM3, SFXN3, EMP3, UGDH, GOPC, GALNT10, NXPE3, COL18A1, NBPF20, TIMP1, COG6, ARMCX1, TBCEL, HTRA3, DCAF5, C1R, ACSF2, SOAT1, MIGA1, MAP3K2, EPYC, SOCS5, TXNDC15, TRPC1, FCGR2A, OLFML1, SCMH1, CST4, EVC, LTC4S, CTSB, CFAP36, CADPS2, ARHGEF40, TCTN3, PSMA1, MAN1A1, MAGED2, C1GALT1C1, CRTAP, ENY2, RRAS, PLD3, TRPV2, PIGK, CPQ, ATP6AP2, EPHA3, SMURF2, GLIS1, SH2B3, CLSTN3, HEY1, MLLT11, PTBP2, CCN4, C1RL, COL8A1, TNIK, CFI, C1orf54, LANCL1, MSRB3, MEX3B, ARHGAP28, HSF2, PIK3AP1, SPCS3, STK38L, XYLT1, SEC61A1, PLPP4, EPDR1, IFIT5, COPS8, LIPA, CTSK, FOXO1, FAP, DEXI, RAB8B, ISLR, ERCC6L2, CLIC4, GPC4, RHOA, OLFML3, C11orf68, RGS17, RAB23, EDEM1, SUSD6, SLC66A3, LMCD1, SYTL2, ST8SIA4, ZDHHC17, BFAR, TRAK2, CRLS1, ITGA1, SLC24A2, CCDC88A, GATD3, CCDC71L, GUCY1B1, SLC1A3, GOLT1B, ZNF652, PLOD3, DHRSX, HEYL, IFNAR1, ASPN, P2RX4, PPIB, TSPYL4, TTC8, ATP8B2, AZIN2, LOXL1, MAGEH1, SERINC1, SDCBP, ENPP1, TMEM25, ZKSCAN7, CDC42SE2, RAB28, SEC24B, DSG2, SORCS2, LITAF, ST6GAL2, FAS, CD300C, KIF26B, HEG1, CALU, CDK14, CADM1, SLC39A8, CASK, LRRC17, IFNGR2, NAA40, COL1A2, TCEA2, PLEKHA4, HECTD2, TSPAN4, MFSD1, SBF2, DHDDS, B3GNT9, GALNT2, TBC1D1, LAIR1, EPHB2, FAM13A, FLI1, DACT1, WDR1, DENND5A, ZNF251, PRKG1, B3GNT2, CASD1, PARVA, AP2B1, MARVELD1, EML1, PALLD, TMEM200A, FNBP1L, VKORC1, GLIPR1, HTRA2, ZBED8, MITF, PDE3A, TMEM128, EDEM2, C1S, GXYLT2, F2RL2, CYP20A1, AMPH, BBS9, PAPSS1, BRD3OS, RHOBTB1, STAT2, MAN2A1, ZBTB41, EEIG2, FAM168A, NPHP1, ITGB2, COL1A1, TRIM68, AXIN2, DMD, GPR34, PRDM5, AXL, SLC22A15, BNC2, C8orf88, FAM229B, LAMA1, TMEM167B, ELF2, EFEMP2, GNB4, RNF14, ZFHX4, CLEC11A, CD81, LZTFL1, LRRN1, F2R, PLXDC2, USP47, SLFN12, SEC14L2, NHLRC3, SCOC, MXRA5, VIM, SLC35A2, DENND2B, ZC2HC1A, HOXB2, FCGR2C, PCNP, ASMTL, RARRES2, CHPF2, CCPG1, IQSEC1, NPTN, NAP1L3, BET1L, C1QA, C1orf216, C1QB, CHSY1, SLAMF8, HTRA1, CERCAM, TOR1A, RBM43, RASSF8, FCGRT, FCER1G, C12orf57, KLHL5, DCBLD2, WFS1, SSPN, CTHRC1, TCF12, ITGA4, DDR2, SDC2, TOX2, GLI3, TMEM98, GNG2, SGTB, OSCAR, PTGER2, TCEAL3, VOPP1, TOX, LAMP5, RCHY1, SEC23A, GAS1, FHOD3, BMPR2, SLC39A7, RAB11FIP2, POSTN, MGAT2, TMX4, LUC7L, SYT11, PLCG1, GEM, STX16, IGFBP7, TLR4, CD276, AKAP12, VCAN, GFPT2, SGPP1, FBLN2, SERPINE1, CCDC92, FHIP2A, HNRNPD, ARL6IP5, ARMC9, YIPF5, CTDSP2, ST8SIA2, HNMT, MFAP2, TGOLN2, TLR2, ARL6, NAGA, ABI2, WDR19, TCEAL1, ASXL1, OLFML2B, SENP6, TAB2, EGFLAM, SSR3, AGAP6, MAGED1, FBXL5, AZI2, SAMD4A, STX2, SCG5, IL15, TYROBP, IFT52, CST1, PMEPA1, MMP11, FZD1, EDNRA, TNS1, BICD1, MRFAP1, THBS2, CEP290, GABARAPL1, SYAP1, STARD13, ZNF684, RETREG1, RETREG2, DRAM2, CHI3L1, TBC1D9, SH3RF1, ENOPH1, CSGALNACT2, KLHL3, ANXA3, MICAL1, CARD19, FMNL3, TLCD5, ANKH, PRRX1, COL6A3, SMAD1, SEMA3C, RNASE4, CHSY3, AP1S2, PLPP1, GPX8, IFNAR2, OBSL1, TMEM9, G3BP2, SLC22A4, FAM114A1, CLEC5A, DHX35, REPS2, DAB2, MOV10, DEGS1, OTULINL, RFLNB, RABAC1, PKD2, AIDA, FKBP14, PHC2, TMEM176A, ANXA5, FBXL2, FZD6, ZNF365, STK17B, ANGPTL2, CFAP69, NCKAP5L, MYL9, HS2ST1, JAZF1, GLT8D1, PHTF2, ACTR8, SMCO4, ADAMTS2, CIBAR1, SLC6A6, ANKRD10, TMSB4X, MAP1B, CXorf38, SERPINH1, ST3GAL6, HMCN1, GNPTG, STT3A, PLA2G15, NID1, CMTM7, PIP4P2, RPN2, CYBB, GRAMD2B, EIF2S3, LRCH2, MGP, NOX4, PRKCA, PCSK1N, FBXO32, HK3, CMTM3, SH3KBP1, GLRB, HYAL2, SLC41A2, GAP43, KLF9, SHOX2, ITSN1, CASP6, FBXL7, LAPTM4A, COPB1, IGSF21, ATL1, ITM2C, ZNF880, ZNF469, DNASE2, DYNLT1, CMKLR1, MOB1B, GRP, SHFL, VGLL3, LRRC15, ARSB, UPRT, TNS3, ZSCAN2, WDR35, ODF2L, C4orf46, CNN3, REEP5, L3MBTL3, TMEM220, TMEM39A, HNRNPLL, SH3GLB1, MMP14, PELO, ACP2, COL6A1, LYSMD3, SORL1, MBTPS2, PON3, TMF1, DNAJC18, TNFSF4, SH3PXD2B, LGR4, TMEM230, CD58, RNF146, KANK4, PLXND1, GET1, SMAD7, ARFRP1, ENC1, GRK3, MMD, ARMCX2, ATP8B4, GLIPR2, PHC1, PRDX4, DYNC2LI1, SALL4, RWDD3, BMP1, TRPC4AP, TIMP2, GUCY1A1, ITGB1, FERMT2, SGCB, CD99, SYNC, MEF2C, MXRA8, PLOD1, TUBA1A, WDFY3, TIRAP, GALC, BBS12, SCD5, PICALM, PLOD2, EOGT, LOXL2, KLHL42, HES6, PDXDC1, NPC2, ETV6, TPP1, FNDC3A, MPV17, POGLUT2, KLHL22, DNAAF9, ZSWIM7, ATF2, MORF4L1, COL5A2, ID3, KDELR3, TCEAL7, LEF1, TM9SF1, PCTP, OSTC, TTC33, TCEAL8, CHST11, GLT8D2, SLC9D1, TPST1, FANCF, CTSA, FUT8, MFSD8, C3orf38, CHPF, ZNF438, COL12A1, PAM, GNPDA2, GNS, BEND6, TM2D1, GCNT1, GASK1B, PARP8, AMPD2, RCN3, SLC39A6, PCDH18, RAI14, PPFIBP1, POMGNT1, COL5A1, SCCPDH, P4HA1, ARF4, BST1, NINJ1, LMAN1, HERC5, HEPH, MEGF10, MERTK, TRIQK, EXT2, SFRP2, SNX4, TCF4, UEVLD, IRF2, LIX1L, MICAL2, JAK1, HSPA13, CHST3, SNX10, DKK3, RBM7, DNAJC10, RECQL, EPSTI1, CALD1, AKT1, PXDN, CD63, SEC24D, THY1, BTN2A1, APH1B, ZNF697, TMEM140, SLC30A1, ARL1, CD40, VASH1, MAN2B2, S1PR3, HNRNPK, SGCE, RCBTB1, RSBN1, SLC25A24, ERLEC1, NUAK1, BDH2, RP2, LAMA4, POLI, IKBIP, ME2, GREM1, SPATS2L, GSTO1, SMIM3, ZNF671, M6PR, COL11A1, LAMP2, ADORA3, LIMS1, P3H1, TGFBR2, NEXN, GPX7, MPP1, ANOS1, SDK2, SPMIP4, PDE8A, TNFRSF12A, CHN1, AEBP1, FBN1, POLR3GL, SMARCAL1, EMILIN1, AFF1, OAT, LAMA2, CDC50A, SLC2A4RG, MANBA, ECI2, SULF2, COL16A1, GDE1, SPARC, HSPG2, CD151, OST4, SLC7A7, FN1, ALDH18A1, SLC39A13, LURAP1L, SLC75A1, MSR1, SEC14L4, RGS10, ZC3H7A, DCP1B, FKBP7, PTGFRN, DDAH1, PGAP6, ZDHHC16, RHOC, BGN, RHOQ, REEP3, ZNFX1, LPXN, PSAP, LHFPL2, CGGBP1, COL3A1, LOX, TPM1, MCOLN3, HNRNPDL, DDOST, ZNF747, TOR1AIP1, TTYH3, KIFBP, UTRN, APOE, CD99L2, ROR2, TGFB2, PIK3C2A, TP53RK, SPRED1, LOXL3, PRKD3, CREBL2, PTPN9, JAM3, GOLM1, ARL4C, SIGLEC10, CLMP, COL6A2, RASGRF2, TWF2, BHLHE41, TBC1D8B, CEP85L, LFNG, ZBED1, SLC39A14, FILIP1, ANKMY2, PRKAR1A, ARSI, ZNF680, AMIGO2, FAT3, SH3TC1, LCP1, IL1R1, SNTB1, LRRC32, PDGFC, ZBED5, ACE, DZIP1, NREP, ANTXR1, LGALS1, TIMM10B, PEAK1, CFL2, GNG10, PLXNC1, MDK, SRI, PHETA2, SPATS2, ZCCHC24, EIF2AK4, ORMDL3, SELENOM, TMEM204, QKI, ARCN1, DAP, TGFB3, GUCY1A2, SNX7, BBS5, CASP3, ARL3, ARFGAP3, SEC31A, KCNE4, ZBTB10, NKX3-2, CLCC1, MRAS, TNFSF13B, TRIM5, JCAD, LAMB1, EPB41L2, CRACD, ZMYM6, IFFO1, PDLIM3, LXN, SOX11, PRUNE2, SEC22C, ZNF75D, HEXA, CPA6, RARB, PDE7A, LDLRAD4, CDS2, NID2, RUNX2, MMP7, SMARCA1, BLOC1S4, NECTIN3, SNAP25, TSPAN2, COLEC12, HDGFL3, SEC11A, ANTXR2, RECK, ILK, ADAMTS12, TIAM2, PRAF2, RNF144A, EEF1AKMT3, PAG1, LARP6, PCOLCE, GPR180, FILIP1L, NHS, ACVR1, HEXB, IFITM2, WIPI1, MRC2, PPEF1, RWDD2A, C1QC, B4GALT1, MCRIP1, TFEC, IFT25, SH3BGRL, ZNF704, TGFB1I1, BICC1, TSHZ3, AGO4, CD164, NRP1, CYBRD1, EID1, LAPTM5, CTSO, DCUN1D4, PHLPP2, DNAJB14, TM6SF1, DCBLD1, TAGLN, GNPTAB, TCTN1, MAP9, EVA1A, NECAP1, TUT4, ZNF25, MXRA7, PFN2, NTAN1, MYDGF, UBTD1, CNRIP1, MINPP1, GAL3ST4, ITPRIPL2, MRFAP1L1, APBB2, QPCT, CEMIP2, FOXP1, AKAP11, ADAM12, PGM1, C5orf15, ZFX
Column: 41368_2023_229_MOESM3_ESM.xlsx-Table_S7-Unnamed_3
Caption: Stomatology of Wuhan University (more details of the pathological characteristics are shown in Table **S1**)  Supplementary Tables

Genes (352): TRAM1, FOXO1, MMD, MAN2A1, PRRX1, SEC23A, MBTPS2, GALNT10, HECTD2, COL12A1, GNB4, RASSF8, ARL6IP5, OLFML2B, TPP1, COL10A1, FHOD3, SERINC3, ANXA5, ENC1, LRCH2, SH3RF1, FBN1, FZD6, NUAK1, FERMT2, CNN3, SYNC, F2R, TNS1, PLOD1, ELMO2, FAM114A1, PEAK1, HNRNPLL, TIMP2, IGFBP7, PLXNC1, FAP, NRP1, SEC24D, CLIC4, MRAS, ACVR1, LIX1L, NREP, TNFSF4, TGFBR2, SERINC1, ATP8B2, ABI2, QKI, RAB8B, GXYLT2, ITGB1, TPST1, PLOD2, TTYH3, HEYL, MOB1B, B3GNT9, RCHY1, RAB23, TXNDC15, LAMA4, RUNX2, PAPSS1, EDNRA, FPR3, POSTN, FMNL3, BICD1, MICAL2, SNTB1, PCDH18, LAMP2, SEC31A, OLFML1, PHTF2, ZNF469, ARHGAP28, COLEC12, PRKG1, CPQ, TBC1D9, UBTD2, GPR34, JAK1, CALD1, MMP14, DDR2, TRIM23, ADAMTS2, STARD13, ANTXR2, SMURF2, GEM, TM6SF1, LIPA, KLHL5, PRKCA, BNC2, ILK, GNG10, MXRA5, RAB11FIP2, TSHZ3, TAB2, CASD1, S1PR3, NAGA, HEPH, WDR35, L3MBTL3, MSRB3, EVC, SLFN11, CHSY3, SBF2, DNAJC18, EPDR1, PDE3A, SOAT1, NID1, MAP1B, ARHGAP18, COL18A1, IQSEC1, TBC1D19, ARMC9, RAI14, CDC50A, AXL, TBC1D1, RELL1, RP2, RNF14, EIF2AK4, P4HA1, ZCCHC24, VASH1, SSPN, ZNF275, COL1A2, MAN1A1, SCMH1, COL5A1, RHOQ, UTRN, CTHRC1, CTSO, VIM, ATF2, CALU, MAP3K2, SORL1, CDK14, BBS9, SLC39A14, EXT2, MINPP1, ZNF25, LYSMD3, MITF, GUCY1A2, HEG1, TBCEL, VCAN, COL3A1, MAN2B2, ANTXR1, C1S, COL6A2, FKBP7, TMEM140, NPTN, PAG1, TLR4, KIF26B, PIGK, YIPF5, DENND5A, DCUN1D4, TMX4, PRKD3, SEC24B, CSGALNACT2, TSPYL4, DNAJB14, TRIO, ZFX, CHST11, PRKACB, SPARC, ENPP1, TTC33, GLT8D2, CHPF2, BMPR2, ITGA4, PLXND1, ARHGEF40, FBXL7, COL6A3, TMEM200A, WDFY3, AEBP1, BICC1, PAM, COL8A1, HEXB, NAP1L3, CHSY1, RECQL, TMEM263, COL1A1, ACSS3, AKAP11, NCKAP5L, GOPC, ERCC6L2, EMILIN1, GPX8, IFNAR2, KCNE4, SLC9D1, AMPH, SLC41A2, MRC2, DSG2, PALLD, TCF4, SEC22C, LOXL2, TGOLN2, SGTB, CCDC88A, C5orf15, SPATS2L, BBS12, SFRP2, OLFML3, CHST3, PPFIBP1, CREBL2, LARP6, LRRC32, WIPF1, TOR1AIP1, DNAJC10, GLI3, LAMB1, EPB41L2, ATP6AP2, MORF4L1, APBB2, RHOBTB3, PRKAR1A, SDC2, FAM13A, G3BP2, LIMS1, RBM43, FILIP1L, LAMA2, SH3PXD2B, AFF1, AKAP12, DKK3, ADAM12, PTTG1IP, ROCK1, COG6, PKD2, FBLN2, FHIP2A, COL6A1, HMCN1, AIDA, GNPTAB, ARSB, JAZF1, IKBIP, PSAP, SLC2A10, RECK, COL5A2, GINM1, ITGA1, EID1, SOCS5, ADAMTS12, SDC3, KDELR3, LDLRAD4, TNS3, FN1, SPRED1, FNIP2, PTPN9, EOGT, IL1R1, TWSG1, TRAK2, STK17B, GALNT2, RHOBTB1, SYTL2, TGFB2, PHLPP2, RASGRF2, CD164, IFNAR1, ZBTB41, ZDHHC17, SH2B3, SH3GLB1, FUT8, ERLEC1, PXDN, JAM3, FNDC3A, PDGFC, ETS1, EPHA3, TGFB3, SYT11, HSPA13, GNS, CTDSP2, NID2, CGGBP1, HSPG2, TCF12, GOLM1, DAB2, CEP85L, DIXDC1, COPB1, SGCB, TNIK, DACT1, FBXO32, IRF2, SLC30A1, TIMP3, PARVA, TCTN3, LMAN1, LHFPL2, FAM168A, SMAD1
Column: 41368_2023_229_MOESM3_ESM.xlsx-Table_S7-Unnamed_6
Caption: Stomatology of Wuhan University (more details of the pathological characteristics are shown in Table **S1**)  Supplementary Tables

Genes (5): CD44, SCARB2, ALDH1A1, GAPDH, SOX2
Column: 41368_2023_Article_229.pdf-16-Unnamed_10

Paper: PMC10250453
